Paper: PMC13583280 (part 1 of 2)
Gene lists read by software from the paper's tables and supplementary files (Rummagene). Names were converted to human gene symbols, whatever the organism studied; row order is not kept.

Column: sj-xlsx-2-bbi-10.1177_11779322261447645.xlsx-GSE13904_SIRSd1-Symbol; sj-xlsx-2-bbi-10.1177_11779322261447645.xlsx-GSE13904_SIRSd3-Symbol; sj-xlsx-2-bbi-10.1177_11779322261447645.xlsx-GSE4607_SIRS-Symbol; sj-xlsx-2-bbi-10.1177_11779322261447645.xlsx-GSE13904_Spd1-Symbol; sj-xlsx-2-bbi-10.1177_11779322261447645.xlsx-GSE13904_Spd3-Symbol; and 19 more
Genes (387): ABCC1 ABCC5 ABHD12 ACADSB ACO1 ACSF2 ACSL1 ACSL3 ACSL4 ACVR1B ADAM23 AEBP2 AGPAT3 AGPS AHCY AIFM2 AKR1C1 AKR1C3 AKT1S1 ALB ALOX12 ALOX12B ALOX15 ALOX15B ALOX5 ALOXE3 AMN ANGPTL7 ANO6 AR ARF6 ARRDC3 ASNS ATF2 ATF3 ATF4 ATG5 ATG7 ATM ATP6V1G2 AURKA BAP1 BCAT2 BECN1 BEX1 BMAL1 BNIP3 BRD2 BRD3 BRD4 BRD7 BRDT BRPF1 CA9 CAMKK2 CAPG CAV1 CBR1 CBS CCDC6 CD44 CD82 CDC25A CDCA3 CDH1 CDKN1A CDKN2A CDO1 CEBPG CHAC1 CHMP5 CHMP6 CHP1 CIRBP CISD1 CISD2 CISD3 COPZ1 CP CPEB1 CREB1 CREB3 CREB5 CS CTSB CYB5R1 CYBB CYGB CYP4F8 DCAF7 DDIT3 DDIT4 DDR2 DECR1 DHODH DLD DNAJB6 DPP4 DRD4 DRD5 DUOX1 DUOX2 DUSP1 ECH1 EGFR EGLN2 EIF2AK4 EIF2S1 ELAVL1 ELOVL5 EMC2 ETV4 EZH2 FABP4 FADS2 FAR1 FBXW7 FH FNDC5 FTH1 FTL FURIN FXN FZD7 G6PD GABPB1 GALNT14 GCH1 GCLC GDF15 GJA1 GLRX5 GOT1 GPT2 GPX2 GPX4 GRIA3 GSK3B GSTM1 GSTZ1 HCAR1 HDDC3 HELLS HERPUD1 HIC1 HIF1A HMGB1 HMOX1 HNF4A HRAS HSD17B11 HSF1 HSPA5 HSPB1 IDH1 IDH2 IFNA1 IFNA10 IFNA14 IFNA16 IFNA17 IFNA2 IFNA21 IFNA4 IFNA5 IFNA7 IFNA8 IFNG IL1B IL6 INTS2 IREB2 ISCU JDP2 JUN KDM3B KDM4A KDM5A KDM5C KDM6B KEAP1 KIF20A KLF2 KLHDC3 KLHL24 KRAS LAMP2 LCN2 LIFR LIG3 LONP1 LPCAT3 LURAP1L LYRM1 MAFG MAP3K5 MAPK1 MAPK14 MAPK3 MAPK8 MDM2 MDM4 MEF2C METTL14 MGST1 MIB1 MICU1 MIOX MLLT1 MLST8 MMD MMP13 MPC1 MT1G MT3 MTCH1 MTDH MTF1 MTOR MUC1 MYB MYCN NCF2 NCOA3 NCOA4 NDRG1 NEDD4 NEDD4L NF2 NFE2L2 NFS1 NGB NNMT NOS2 NOX1 NOX3 NOX4 NOX5 NQO1 NR4A1 NR5A2 NRAS NUPR1 OSBPL9 OXSR1 P4HB PANX1 PANX2 PAQR3 PARK7 PARP1 PARP10 PARP11 PARP12 PARP14 PARP15 PARP16 PARP2 PARP3 PARP4 PARP6 PARP8 PARP9 PCK2 PDK4 PDSS2 PEBP1 PEX10 PEX12 PEX2 PEX3 PEX6 PGD PHF21A PHKG2 PIEZO1 PIK3CA PIR PLA2G6 PLIN2 PLIN4 PML POM121L12 POR PPARA PRDX1 PRDX6 PRKAA1 PRKAA2 PRKCA PROM2 PSAT1 PTEN PTGS2 PTPN18 PTPN6 QSOX1 RARRES2 RB1 RBMS1 RGS4 RIPK1 RPL8 RPTOR RRM2 SAT1 SCD SELENOI SESN2 SETD1B SIAH2 SIRT1 SIRT3 SIRT6 SLC11A2 SLC16A1 SLC1A4 SLC1A5 SLC25A28 SLC2A1 SLC2A12 SLC2A3 SLC2A6 SLC2A8 SLC38A1 SLC39A7 SLC3A2 SLC40A1 SLC7A11 SLC7A5 SMAD7 SMG9 SMPD1 SNCA SOCS1 SOX2 SQSTM1 SRC SREBF1 SREBF2 SRXN1 STAT3 STK11 STMN1 SUV39H1 TF TFAM TFAP2A TFRC TGFB1 TGFBR1 TIMM9 TLR4 TMBIM4 TMSB4X TMSB4Y TNFAIP3 TOR2A TP53 TP63 TRIB2 TRIB3 TRIM26 TRIM46 TSC1 TSC22D3 TTPA TUBE1 TXNIP TXNRD1 TYRO3 UBC USP11 USP35 VCP VDAC2 VEGFA VLDLR WWTR1 XBP1 YAP1 YTHDC2 YWHAE YY1AP1 ZFP36 ZFP69B ZNF419

Column: sj-xlsx-2-bbi-10.1177_11779322261447645.xlsx-GSE70461_Sp-Symbol
Genes (327): ABCC1 ABCC5 ABHD12 ACADSB ACO1 ACSF2 ACSL1 ACSL3 ACSL4 ACVR1B ADAM23 AEBP2 AGPAT3 AGPS AHCY AIFM2 AKR1C1 AKR1C3 AKT1S1 ALOX12 ALOX15 ALOX15B ALOX5 AMN ANO6 AR ARF6 ARRDC3 ASNS ATF2 ATF3 ATF4 ATG5 ATG7 ATM AURKA BAP1 BCAT2 BECN1 BEX1 BMAL1 BNIP3 BRD2 BRD3 BRD4 BRD7 BRPF1 CAMKK2 CAPG CAV1 CBR1 CBS CCDC6 CD44 CD82 CDC25A CDCA3 CDH1 CDKN1A CEBPG CHMP5 CHMP6 CHP1 CIRBP CISD1 CISD2 CISD3 COPZ1 CP CREB1 CREB3 CREB5 CS CTSB CYB5R1 CYBB CYGB DCAF7 DDIT3 DDIT4 DDR2 DECR1 DHODH DLD DNAJB6 DPP4 DUSP1 ECH1 EGLN2 EIF2AK4 EIF2S1 ELAVL1 ELOVL5 EMC2 EZH2 FABP4 FADS2 FAR1 FBXW7 FH FTH1 FTL FURIN FXN G6PD GABPB1 GALNT14 GCH1 GCLC GDF15 GLRX5 GOT1 GPT2 GPX4 GSK3B GSTM1 GSTZ1 HDDC3 HELLS HERPUD1 HIC1 HIF1A HMGB1 HMOX1 HNF4A HRAS HSD17B11 HSF1 HSPA5 HSPB1 IDH1 IDH2 IL1B IL6 INTS2 IREB2 ISCU JDP2 JUN KDM3B KDM4A KDM5A KDM5C KDM6B KEAP1 KLF2 KLHDC3 KLHL24 KRAS LAMP2 LCN2 LIG3 LONP1 LPCAT3 LYRM1 MAFG MAP3K5 MAPK1 MAPK14 MAPK3 MAPK8 MDM2 MDM4 MEF2C METTL14 MGST1 MIB1 MICU1 MLLT1 MLST8 MMD MPC1 MT1G MT3 MTCH1 MTDH MTF1 MTOR MUC1 MYB MYCN NCF2 NCOA3 NCOA4 NDRG1 NEDD4 NEDD4L NF2 NFE2L2 NFS1 NGB NQO1 NR4A1 NRAS NUPR1 OSBPL9 OXSR1 P4HB PANX1 PANX2 PAQR3 PARK7 PARP1 PARP10 PARP11 PARP12 PARP14 PARP15 PARP16 PARP2 PARP3 PARP4 PARP6 PARP8 PARP9 PCK2 PDK4 PDSS2 PEBP1 PEX10 PEX12 PEX2 PEX3 PEX6 PGD PHF21A PHKG2 PIEZO1 PIK3CA PLA2G6 PLIN2 PLIN4 PML POM121L12 POR PPARA PRDX1 PRDX6 PRKAA1 PRKCA PROM2 PSAT1 PTEN PTGS2 PTPN18 PTPN6 QSOX1 RB1 RBMS1 RIPK1 RPL8 RPTOR RRM2 SAT1 SCD SELENOI SESN2 SETD1B SIAH2 SIRT1 SIRT3 SIRT6 SLC11A2 SLC16A1 SLC1A4 SLC1A5 SLC25A28 SLC2A1 SLC2A12 SLC2A3 SLC2A6 SLC2A8 SLC38A1 SLC39A7 SLC3A2 SLC40A1 SLC7A11 SLC7A5 SMAD7 SMG9 SMPD1 SNCA SOCS1 SOX2 SQSTM1 SRC SREBF1 SREBF2 SRXN1 STAT3 STK11 STMN1 SUV39H1 TF TFAM TFRC TGFB1 TGFBR1 TIMM9 TLR4 TMBIM4 TMSB4X TMSB4Y TNFAIP3 TOR2A TP53 TRIB2 TRIB3 TRIM26 TRIM46 TSC1 TSC22D3 TUBE1 TXNIP TXNRD1 UBC USP11 USP35 VCP VDAC2 VEGFA XBP1 YTHDC2 YWHAE YY1AP1 ZFP36 ZNF419

Column: sj-xlsx-2-bbi-10.1177_11779322261447645.xlsx-GSE80496_Sp-Symbol
Genes (283): ABCC1 ABCC5 ABHD12 ACO1 ACSL1 ACSL3 ACSL4 ACVR1B ADAM23 AEBP2 AGPAT3 AGPS AHCY AKR1C3 AKT1S1 ALOX12 ALOX15 ALOX15B ALOX5 ANGPTL7 ARF6 ARRDC3 ASNS ATF2 ATF3 ATF4 ATG5 ATG7 ATM ATP6V1G2 AURKA BAP1 BCAT2 BECN1 BEX1 BMAL1 BNIP3 BRD2 BRD3 BRD4 BRD7 BRPF1 CA9 CAMKK2 CAPG CAV1 CBR1 CBS CCDC6 CD44 CD82 CDCA3 CDKN1A CEBPG CHAC1 CHMP5 CHMP6 CIRBP COPZ1 CREB1 CREB3 CREB5 CS CTSB CYB5R1 CYBB CYGB DDIT3 DDIT4 DECR1 DLD DNAJB6 DPP4 DRD4 DRD5 DUOX2 DUSP1 ECH1 EGFR EGLN2 EIF2AK4 EIF2S1 ELAVL1 ELOVL5 EZH2 FADS1 FBXW7 FH FTL FURIN FXN FZD7 G6PD GALNT14 GCH1 GCLC GLRX5 GOT1 GPT2 GPX4 GRIA3 GSK3B GSTM1 GSTZ1 HDDC3 HELLS HERPUD1 HIC1 HIF1A HMGB1 HMOX1 HRAS HSF1 HSPA5 HSPB1 IDH1 IDH2 IFNA10 IFNA8 IFNG IL1B IL6 IREB2 ISCU JDP2 JUN KEAP1 KIF20A KLF2 KLHDC3 KRAS LAMP2 LCN2 LIG3 MAFG MAPK1 MAPK14 MAPK3 MDM2 MDM4 MEF2C MGST1 MIB1 MLLT1 MMD MT1G MTCH1 MTDH MTF1 MUC1 MYB NCF2 NCOA3 NCOA4 NDRG1 NEDD4 NEDD4L NF2 NFE2L2 NFS1 NGB NNMT NOX1 NOX4 NQO1 NR4A1 NRAS NUPR1 OSBPL9 OTUB1 OXSR1 PANX1 PANX2 PAQR3 PARK7 PARP1 PARP10 PARP11 PARP12 PARP14 PARP15 PARP16 PARP2 PARP3 PARP4 PARP6 PARP8 PARP9 PCK2 PDK4 PDSS2 PEBP1 PEX3 PEX6 PGD PHF21A PHKG2 PIK3CA PLA2G6 PML POR PPARA PRDX1 PRDX6 PRKAA1 PRKCA PSAT1 PTEN PTGS2 PTPN18 PTPN6 RARRES2 RB1 RBMS1 RIPK1 RPL8 RRM2 SCD SESN2 SIAH2 SIRT1 SIRT3 SIRT6 SLC11A2 SLC1A4 SLC1A5 SLC25A28 SLC2A1 SLC2A14 SLC2A3 SLC2A6 SLC2A8 SLC38A1 SLC39A7 SLC3A2 SLC40A1 SLC7A5 SMAD7 SMPD1 SNCA SOCS1 SQSTM1 SRC SREBF1 SREBF2 SRXN1 STAT3 STK11 STMN1 SUV39H1 TFAM TFAP2A TFRC TGFBR1 TIMM9 TLR4 TMBIM4 TMSB4X TMSB4Y TNFAIP3 TOR2A TP53 TRIB2 TRIB3 TRIM26 TRIM46 TSC1 TSC22D3 TUBE1 TXNIP TXNRD1 UBC USP11 VCP VDAC2 VEGFA VLDLR XBP1 YTHDC2 YWHAE YY1AP1 ZFP36 ZNF419

Column: sj-xlsx-2-bbi-10.1177_11779322261447645.xlsx-GSE13015_Sp-Symbol; sj-xlsx-2-bbi-10.1177_11779322261447645.xlsx-GSE13015_SS-Symbol
Genes (300): ABCC1 ABCC5 ABHD12 ACADSB ACO1 ACSL1 ACSL3 ACSL4 ACVR1B ADAM23 AEBP2 AGPAT3 AHCY AKR1C2 AKR1C3 ALB ALOX12 ALOX15 ALOX15B ALOX5 AR ARF6 ARRDC3 ATF2 ATF3 ATF4 ATG5 ATG7 ATM ATP6V1G2 AURKA BAP1 BCAT2 BECN1 BEX1 BMAL1 BRD2 BRD3 BRD4 BRD7 BRDT BRPF1 CA9 CAMKK2 CAPG CAV1 CBR1 CBS CCDC6 CD44 CD82 CDC25A CDCA3 CDH1 CDKN1A CDKN2A CDO1 CEBPG CHMP5 CHMP6 CIRBP CISD1 CISD2 CPEB1 CREB1 CREB3 CREB5 CS CTSB CYB5R1 CYBB CYP4F8 DDIT3 DDIT4 DDR2 DHODH DLD DNAJB6 DPP4 DRD5 DUOX1 ECH1 EGFR EGLN2 EIF2AK4 EIF2S1 ELAVL1 ETV4 EZH2 FABP4 FADS1 FBXW7 FH FTH1 FTL FTMT FURIN FXN G6PD GALNT14 GCH1 GCLC GDF15 GJA1 GLRX5 GOT1 GPX4 GRIA3 GSK3B GSTM1 GSTZ1 HDDC3 HELLS HERPUD1 HIF1A HMGB1 HMOX1 HNF4A HRAS HSD17B11 HSF1 HSPA5 IDH1 IDH2 IFNA13 IFNA14 IFNA21 IFNA4 IFNA5 IFNA8 IFNG IL1B INTS2 IREB2 ISCU JDP2 KEAP1 KIF20A KLF2 KLHDC3 KRAS LAMP2 LCE2C LCN2 LIFR LIG3 LONP1 LYRM1 MAFG MAP3K5 MAPK1 MAPK14 MAPK3 MAPK8 MDM2 MDM4 MEF2C MGST1 MIB1 MLLT1 MMD MMP13 MT1G MTCH1 MTDH MTF1 MUC1 MYB NCF2 NCOA3 NCOA4 NDRG1 NEDD4 NEDD4L NF2 NFE2L2 NFS1 NGB NNMT NOX1 NOX4 NQO1 NR4A1 NR5A2 NRAS OSBPL9 OTUB1 OXSR1 PANX2 PAQR3 PARK7 PARP1 PARP10 PARP14 PARP16 PARP2 PARP3 PARP4 PARP6 PARP8 PARP9 PCK2 PDK4 PDSS2 PEBP1 PEX10 PEX12 PEX6 PGD PHKG2 PIK3CA PIR PLA2G6 PML POR PPARA PRDX1 PRDX6 PRKAA1 PRKCA PROM2 PSAT1 PTGS2 PTPN18 PTPN6 QSOX1 RB1 RBMS1 RGS4 RIPK1 RPL8 RRM2 SESN2 SIAH2 SIRT1 SIRT3 SIRT6 SLC11A2 SLC16A1 SLC1A4 SLC1A5 SLC2A1 SLC2A12 SLC2A14 SLC2A3 SLC2A6 SLC2A8 SLC38A1 SLC39A7 SLC3A2 SLC40A1 SLC7A11 SLC7A5 SMAD7 SMPD1 SNCA SOCS1 SOX2 SQSTM1 SRC SREBF1 SREBF2 SRXN1 STAT3 STK11 STMN1 SUV39H1 TFAM TFAP2A TFRC TIMM9 TLR4 TMBIM4 TMSB4X TNFAIP3 TOR2A TP53 TRIB2 TRIB3 TRIM26 TRIM46 TSC1 TSC22D3 TUBE1 TXNIP TXNRD1 UBC USP11 USP35 VCP VDAC2 VEGFA VLDLR WWTR1 XBP1 YTHDC2 YWHAE YY1AP1 ZFP36 ZNF419

Column: sj-xlsx-2-bbi-10.1177_11779322261447645.xlsx-GSE100159_Sp-Symbol
Genes (312): ABCC1 ABCC5 ABHD12 ACADSB ACO1 ACSL1 ACSL3 ACSL4 ACVR1B ADAM23 AEBP2 AGPAT3 AGPS AHCY AKR1C2 AKR1C3 AKT1S1 ALB ALOX12 ALOX15 ALOX15B ALOX5 ALOXE3 AMN AR ARF6 ARRDC3 ASNS ATF2 ATF3 ATF4 ATG5 ATG7 ATM ATP6V1G2 AURKA BAP1 BCAT2 BECN1 BEX1 BMAL1 BNIP3 BRD2 BRD3 BRD4 BRD7 BRPF1 CA9 CAMKK2 CAPG CAV1 CBR1 CBS CCDC6 CD44 CD82 CDC25A CDCA3 CDH1 CDKN1A CDKN2A CDO1 CEBPG CHMP5 CHMP6 CIRBP COPZ1 CREB1 CREB3 CREB5 CS CTSB CYB5R1 CYBB CYP4F8 DDIT3 DDIT4 DDR2 DECR1 DLD DNAJB6 DPP4 DRD4 DUOX1 DUSP1 ECH1 EGFR EGLN2 EIF2AK4 EIF2S1 ELAVL1 ELOVL5 EZH2 FABP4 FADS1 FBXW7 FH FTH1 FTL FURIN FXN FZD7 G6PD GALNT14 GCH1 GCLC GDF15 GLRX5 GOT1 GPT2 GPX2 GPX4 GRIA3 GSK3B GSTM1 GSTZ1 HBA1 HDDC3 HELLS HERPUD1 HIC1 HIF1A HMGB1 HMOX1 HNF4A HRAS HSF1 HSPA5 HSPB1 IDH1 IDH2 IFNA10 IFNA13 IFNA14 IFNA21 IFNA4 IFNA8 IFNG IL1B IL6 IREB2 ISCU JDP2 JUN KEAP1 KIF20A KLF2 KLHDC3 KLHL24 KRAS LAMP2 LCN2 LIG3 MAFG MAP3K5 MAPK1 MAPK14 MAPK3 MAPK8 MDM2 MDM4 MEF2C MGST1 MIB1 MLLT1 MMD MMP13 MT1G MTCH1 MTDH MTF1 MUC1 MYB NCF2 NCOA3 NCOA4 NDRG1 NEDD4 NEDD4L NF2 NFE2L2 NFS1 NGB NNMT NOX1 NOX4 NQO1 NR4A1 NR5A2 NRAS NUPR1 OSBPL9 OTUB1 OXSR1 P4HB PANX1 PANX2 PAQR3 PARK7 PARP1 PARP10 PARP11 PARP12 PARP14 PARP15 PARP16 PARP2 PARP3 PARP4 PARP6 PARP8 PARP9 PCK2 PDK4 PDSS2 PEBP1 PEX10 PEX12 PEX6 PGD PHF21A PHKG2 PIK3CA PIR PLA2G6 PML POR PPARA PRDX1 PRDX6 PRKAA1 PRKCA PSAT1 PTEN PTGS2 PTPN18 PTPN6 RARRES2 RB1 RBMS1 RIPK1 RPL8 RRM2 SCD SESN2 SIAH2 SIRT1 SIRT3 SIRT6 SLC11A2 SLC1A4 SLC1A5 SLC25A28 SLC2A1 SLC2A14 SLC2A3 SLC2A6 SLC2A8 SLC38A1 SLC39A7 SLC3A2 SLC40A1 SLC7A5 SMAD7 SMPD1 SNCA SOCS1 SOX2 SQSTM1 SRC SREBF1 SREBF2 SRXN1 STAT3 STK11 STMN1 SUV39H1 TFAM TFAP2A TFRC TGFB1 TGFBR1 TIMM9 TLR4 TMBIM4 TMSB4X TMSB4Y TNFAIP3 TOR2A TP53 TRIB2 TRIB3 TRIM26 TRIM46 TSC1 TSC22D3 TUBE1 TXNIP TXNRD1 UBC USP11 USP35 VCP VEGFA VLDLR XBP1 YAP1 YTHDC2 YWHAE YY1AP1 ZFP36 ZNF419

Column: sj-xlsx-2-bbi-10.1177_11779322261447645.xlsx-GSE69528_Sp-Symbol
Genes (280): ABCC1 ABCC5 ABHD12 ACO1 ACSF2 ACSL1 ACSL3 ACSL4 ACVR1B AEBP2 AGPAT3 AGPS AHCY AKR1C3 AKT1S1 ALB ALOX12 ALOX15 ALOX15B ALOX5 ANO6 ARRDC3 ASNS ATF2 ATF3 ATF4 ATG5 ATG7 ATM AURKA BAP1 BCAT2 BECN1 BEX1 BMAL1 BNIP3 BRD2 BRD3 BRD4 BRD7 BRPF1 CAMKK2 CAPG CAV1 CBR1 CBS CCDC6 CD44 CD82 CDC25A CDKN1A CDO1 CEBPG CHMP5 CHMP6 CIRBP CISD1 CISD2 COPZ1 CREB1 CREB5 CS CTSB CYB5R1 CYBB DCAF7 DDIT3 DDIT4 DECR1 DLD DNAJB6 DPP4 DRD4 DUSP1 ECH1 EGLN2 EIF2AK4 EIF2S1 ELAVL1 ELOVL5 EZH2 FADS1 FAR1 FBXW7 FH FTH1 FTL FURIN FZD7 G6PD GABPB1 GALNT14 GCH1 GCLC GLRX5 GOT1 GPT2 GPX4 GSK3B GSTM1 GSTZ1 HBA1 HDDC3 HELLS HERPUD1 HIF1A HMGB1 HMOX1 HRAS HSD17B11 HSPA5 HSPB1 IDH1 IDH2 IFNA21 IFNG IL1B INTS2 IREB2 ISCU JDP2 JUN KDM3B KDM6B KEAP1 KIF20A KLF2 KLHDC3 KLHL24 KRAS LAMP2 LCN2 LIG3 LONP1 LPCAT3 LYRM1 MAFG MAP3K5 MAPK1 MAPK14 MAPK3 MDM2 MDM4 MEF2C METTL14 MGST1 MIB1 MLST8 MMD MT1G MTCH1 MTDH MTF1 MUC1 MYB NCF2 NCOA3 NCOA4 NDRG1 NEDD4 NEDD4L NFE2L2 NFS1 NQO1 NRAS OSBPL9 OTUB1 OXSR1 P4HB PANX1 PANX2 PAQR3 PARK7 PARP1 PARP10 PARP11 PARP12 PARP14 PARP15 PARP16 PARP2 PARP3 PARP4 PARP6 PARP8 PARP9 PCK2 PDK4 PDSS2 PEBP1 PEX6 PGD PHF21A PHKG2 PIK3CA PIR PLA2G6 PLIN2 PML POR PRDX1 PRDX6 PRKAA1 PRKCA PSAT1 PTEN PTGS2 PTPN18 PTPN6 QSOX1 RB1 RBMS1 RIPK1 RPL8 RPTOR RRM2 SAT1 SCD SESN2 SETD1B SIAH2 SIRT1 SIRT6 SLC11A2 SLC1A4 SLC1A5 SLC25A28 SLC2A1 SLC2A14 SLC2A3 SLC2A6 SLC2A8 SLC38A1 SLC39A7 SLC3A2 SLC40A1 SLC7A5 SMAD7 SMPD1 SNCA SOCS1 SQSTM1 SRC SREBF1 SREBF2 SRXN1 STAT3 STK11 STMN1 SUV39H1 TFAM TFRC TIMM9 TLR4 TMBIM4 TMSB4X TMSB4Y TNFAIP3 TOR2A TP53 TRIB2 TRIB3 TRIM26 TRIM46 TSC1 TSC22D3 TUBE1 TXNIP TXNRD1 UBC USP11 USP35 VCP VEGFA XBP1 YTHDC2 YWHAE YY1AP1 ZFP36 ZNF419

Column: sj-xlsx-2-bbi-10.1177_11779322261447645.xlsx-GSE54514_SSd1-Symbol; sj-xlsx-2-bbi-10.1177_11779322261447645.xlsx-GSE54514_SSd2-Symbol; sj-xlsx-2-bbi-10.1177_11779322261447645.xlsx-GSE54514_SSd3-Symbol; sj-xlsx-2-bbi-10.1177_11779322261447645.xlsx-GSE54514_SSd4-Symbol; sj-xlsx-2-bbi-10.1177_11779322261447645.xlsx-GSE54514_SSd5-Symbol
Genes (305): ABCC5 ABHD12 ACO1 ACSL1 ACSL3 ACSL4 ACVR1B AEBP2 AGPAT3 AGPS AHCY AIFM2 AKR1C3 AKT1S1 ALOX12 ALOX15 ALOX15B ALOX5 AR ARF6 ARRDC3 ASNS ATF2 ATF3 ATF4 ATG5 ATG7 ATM ATP6V1G2 AURKA BAP1 BCAT2 BECN1 BEX1 BMAL1 BNIP3 BRD2 BRD3 BRD4 BRD7 BRPF1 CA9 CAMKK2 CAPG CAV1 CBR1 CBS CCDC6 CD44 CD82 CDC25A CDCA3 CDH1 CDKN1A CDKN2A CDO1 CEBPG CHAC1 CHMP5 CHMP6 CIRBP CISD1 CISD2 COPZ1 CREB1 CREB3 CREB5 CS CTSB CYB5R1 CYBB CYP4F8 DDIT3 DDIT4 DDR2 DECR1 DLD DNAJB6 DPP4 DRD4 DRD5 DUOX1 DUSP1 ECH1 EGLN2 EIF2AK4 EIF2S1 ELAVL1 ELOVL5 EZH2 FADS1 FBXW7 FH FTH1 FTL FURIN FXN FZD7 G6PD GALNT14 GCH1 GCLC GDF15 GLRX5 GOT1 GPT2 GPX4 GRIA3 GSK3B GSTM1 GSTZ1 HDDC3 HELLS HERPUD1 HIC1 HIF1A HMGB1 HMOX1 HNF4A HRAS HSD17B11 HSF1 HSPA5 HSPB1 IDH1 IDH2 IFNA10 IFNA14 IFNA21 IFNA4 IFNA7 IFNA8 IFNG IL1B IL6 INTS2 IREB2 ISCU JDP2 JUN KEAP1 KIF20A KLF2 KLHDC3 KLHL24 KRAS LAMP2 LCN2 LIG3 LONP1 LYRM1 MAFG MAP3K5 MAPK1 MAPK14 MAPK3 MAPK8 MDM2 MDM4 MEF2C MGST1 MIB1 MLLT1 MMD MT1G MTCH1 MTDH MTF1 MUC1 MYB MYCN NCF2 NCOA3 NCOA4 NDRG1 NEDD4 NEDD4L NF2 NFE2L2 NFS1 NGB NNMT NOX4 NQO1 NRAS OSBPL9 OTUB1 OXSR1 P4HB PANX1 PANX2 PAQR3 PARK7 PARP1 PARP10 PARP11 PARP12 PARP14 PARP15 PARP16 PARP2 PARP3 PARP4 PARP6 PARP8 PARP9 PCK2 PDK4 PDSS2 PEBP1 PEX6 PGD PHF21A PHKG2 PIK3CA PIR PLA2G6 PML POR PPARA PRDX1 PRDX6 PRKAA1 PRKCA PSAT1 PTEN PTGS2 PTPN18 PTPN6 QSOX1 RARRES2 RB1 RBMS1 RIPK1 RPL8 RRM2 SAT1 SCD SESN2 SETD1B SIAH2 SIRT1 SIRT6 SLC11A2 SLC1A4 SLC1A5 SLC25A28 SLC2A1 SLC2A14 SLC2A3 SLC2A6 SLC2A8 SLC38A1 SLC39A7 SLC3A2 SLC40A1 SLC7A5 SMAD7 SMPD1 SNCA SOCS1 SQSTM1 SRC SREBF1 SREBF2 SRXN1 STAT3 STK11 STMN1 SUV39H1 TF TFAM TFAP2A TFRC TGFBR1 TIMM9 TLR4 TMBIM4 TMSB4X TMSB4Y TNFAIP3 TOR2A TP53 TRIB2 TRIB3 TRIM26 TRIM46 TSC1 TSC22D3 TUBE1 TXNIP TXNRD1 TYRO3 UBC USP11 VCP VDAC2 VEGFA VLDLR XBP1 YTHDC2 YWHAE YY1AP1 ZFP36 ZNF419

Column: sj-xlsx-3-bbi-10.1177_11779322261447645.xlsx-children_all-Symbol; sj-xlsx-3-bbi-10.1177_11779322261447645.xlsx-children_Sp-Symbol
Genes (390): ABCC1 ABCC5 ABHD12 ACADSB ACO1 ACSF2 ACSL1 ACSL3 ACSL4 ACVR1B ADAM23 AEBP2 AGPAT3 AGPS AHCY AIFM2 AKR1C1 AKR1C3 AKT1S1 ALB ALOX12 ALOX12B ALOX15 ALOX15B ALOX5 ALOXE3 AMN ANGPTL7 ANO6 AR ARF6 ARRDC3 ASNS ATF2 ATF3 ATF4 ATG5 ATG7 ATM ATP6V1G2 AURKA BAP1 BCAT2 BECN1 BEX1 BMAL1 BNIP3 BRD2 BRD3 BRD4 BRD7 BRDT BRPF1 CA9 CAMKK2 CAPG CAV1 CBR1 CBS CCDC6 CD44 CD82 CDC25A CDCA3 CDH1 CDKN1A CDKN2A CDO1 CEBPG CHAC1 CHMP5 CHMP6 CHP1 CIRBP CISD1 CISD2 CISD3 COPZ1 CP CPEB1 CREB1 CREB3 CREB5 CS CTSB CYB5R1 CYBB CYGB CYP4F8 DCAF7 DDIT3 DDIT4 DDR2 DECR1 DHODH DLD DNAJB6 DPP4 DRD4 DRD5 DUOX1 DUOX2 DUSP1 ECH1 EGFR EGLN2 EIF2AK4 EIF2S1 ELAVL1 ELOVL5 EMC2 ETV4 EZH2 FABP4 FADS1 FADS2 FAR1 FBXW7 FH FNDC5 FTH1 FTL FURIN FXN FZD7 G6PD GABPB1 GALNT14 GCH1 GCLC GDF15 GJA1 GLRX5 GOT1 GPT2 GPX2 GPX4 GRIA3 GSK3B GSTM1 GSTZ1 HCAR1 HDDC3 HELLS HERPUD1 HIC1 HIF1A HMGB1 HMOX1 HNF4A HRAS HSD17B11 HSF1 HSPA5 HSPB1 IDH1 IDH2 IFNA1 IFNA10 IFNA14 IFNA16 IFNA17 IFNA2 IFNA21 IFNA4 IFNA5 IFNA7 IFNA8 IFNG IL1B IL6 INTS2 IREB2 ISCU JDP2 JUN KDM3B KDM4A KDM5A KDM5C KDM6B KEAP1 KIF20A KLF2 KLHDC3 KLHL24 KRAS LAMP2 LCN2 LIFR LIG3 LONP1 LPCAT3 LURAP1L LYRM1 MAFG MAP3K5 MAPK1 MAPK14 MAPK3 MAPK8 MDM2 MDM4 MEF2C METTL14 MGST1 MIB1 MICU1 MIOX MLLT1 MLST8 MMD MMP13 MPC1 MT1G MT3 MTCH1 MTDH MTF1 MTOR MUC1 MYB MYCN NCF2 NCOA3 NCOA4 NDRG1 NEDD4 NEDD4L NF2 NFE2L2 NFS1 NGB NNMT NOS2 NOX1 NOX3 NOX4 NOX5 NQO1 NR4A1 NR5A2 NRAS NUPR1 OSBPL9 OTUB1 OXSR1 P4HB PANX1 PANX2 PAQR3 PARK7 PARP1 PARP10 PARP11 PARP12 PARP14 PARP15 PARP16 PARP2 PARP3 PARP4 PARP6 PARP8 PARP9 PCK2 PDK4 PDSS2 PEBP1 PEX10 PEX12 PEX2 PEX3 PEX6 PGD PHF21A PHKG2 PIEZO1 PIK3CA PIR PLA2G6 PLIN2 PLIN4 PML POM121L12 POR PPARA PRDX1 PRDX6 PRKAA1 PRKAA2 PRKCA PROM2 PSAT1 PTEN PTGS2 PTPN18 PTPN6 QSOX1 RARRES2 RB1 RBMS1 RGS4 RIPK1 RPL8 RPTOR RRM2 SAT1 SCD SELENOI SESN2 SETD1B SIAH2 SIRT1 SIRT3 SIRT6 SLC11A2 SLC16A1 SLC1A4 SLC1A5 SLC25A28 SLC2A1 SLC2A12 SLC2A14 SLC2A3 SLC2A6 SLC2A8 SLC38A1 SLC39A7 SLC3A2 SLC40A1 SLC7A11 SLC7A5 SMAD7 SMG9 SMPD1 SNCA SOCS1 SOX2 SQSTM1 SRC SREBF1 SREBF2 SRXN1 STAT3 STK11 STMN1 SUV39H1 TF TFAM TFAP2A TFRC TGFB1 TGFBR1 TIMM9 TLR4 TMBIM4 TMSB4X TMSB4Y TNFAIP3 TOR2A TP53 TP63 TRIB2 TRIB3 TRIM26 TRIM46 TSC1 TSC22D3 TTPA TUBE1 TXNIP TXNRD1 TYRO3 UBC USP11 USP35 VCP VDAC2 VEGFA VLDLR WWTR1 XBP1 YAP1 YTHDC2 YWHAE YY1AP1 ZFP36 ZFP69B ZNF419
